Paper: PMC11495460
Source: Rummagene, which extracts columns of genes from supplementary tables. Genes are given as human symbols even where the study used another organism, and not in the table's order.

Column: APJCP-25-2669.nxml-Table_2-Overlap_genes
Genes (5): ITGAX, LILRA2, LILRB1, CD84, SLAMF6
